Paper: PMC6965612
Source: Rummagene, which extracts columns of genes from supplementary tables. Genes are given as human symbols even where the study used another organism, and not in the table's order.

Column: 41467_2019_14098_MOESM7_ESM.xlsx-Sheet1-Unnamed_1; 41467_2019_14098_MOESM11_ESM.xlsx-Supp_Figure_3F-gene_symbol
Caption: interactions between SNVs and gene promoters. This resulted in 33 candidate target genes at 7**4**  Supplementary Data 4
Genes (25): KMT2A, RNF214, MAPK7, AKAP10, SLC47A1, SLC47A2, ULK2, EYA2, PRPSAP2, GRAP, TMPRSS4, PAFAH1B2, GRAPL, EPN2, IL10RA, ZMYND8, FXYD6-FXYD2, SPECC1, ZNF622, CEP164, DSCAML1, UBE4A, JAML, CD3E, SIK3

Column: 41467_2019_14098_MOESM6_ESM.xlsx-Genes_at_DIs-Supplementary_Data_3; 41467_2019_14098_MOESM11_ESM.xlsx-Supp_Figure_1D-TAMR_vs_MCF7
Caption: and compared their expression between MCF7 cells and TAMR and FASR cells (Supplementary Data **3**)  Supplementary Data 3
Genes (240): CUEDC1, MRPL4, IGF1R, TTC28, SOD2, H2AC25, ANO7, SGSM1, DUSP18, GUCD1, NPTN, CNNM3, ARVCF, MTMR3, ZHX3, ESR1, SYNE1, ZMYND8, TSPAN14, KLF6, DDX6, TOP1MT, AKR1C3, CEP43, DSCAML1, LARP4B, TMEM255B, FAM209B, ANKRD36C, AFDN, C21orf58, DNMT1, FARP2, PITRM1, DIP2C, YBEY, CPAMD8, STRA6, PCNT, TULP4, CXCR5, BMP7, MAT1A, LINS1, RTF2, RNASET2, RGL4, VWA3B, ASB13, TRMT2A, DGCR8, PDE4A, BCL9L, EIF3G, ADARB2, SCAPER, USP2, SORBS3, TTC6, GPC1, ARF1, COMT, KCNN1, SPECC1L, IFT46, KIAA1671, IL12RB1, SAP130, SYNJ2, CASS4, CABIN1, CERS3, HDAC4, MLPH, OSBP2, MAP2K2, GP1BB, PES1, RANBP1, ANKRD24, MIA2, ZDHHC8, CPAP, VIRMA, PDE10A, LPIN1, PPP1R7, S1PR2, TMEM25, SIRT6, ANGPTL6, RHPN1, PASK, BCL2L13, FAHD2A, CABP7, DRICH1, PEAK1, FAM209A, ING5, BRMS1L, AKAP6, UBE4A, VEZF1, MRPL30, NEU4, ACSL4, LAPTM5, IL15RA, MIMS2, MATN1, SMOC2, SFMBT2, RUNX3, ZC3H3, RALGAPA1, NDUFA10, GTF2H5, THAP7, TBX1, PPAN, D2HGDH, LIPT1, C1orf35, DUSP1, CLK3, HDLBP, SNX9, RASA3, ZMAT5, CEP164, P2RY11, ATG4B, TCN2, THSD4, SMARCA1, USE1, MAPK15, UPB1, RTN4R, SERAC1, WDR37, AURKA, PPP3CC, CYP11A1, PIAS4, PDCD1, ANKRD36B, ENOX2, TAF3, GAS6, TSGA10, SHFL, CCR6, C2orf15, ARRDC2, OCEL1, TLE3, DRG1, TXNRD2, CHAT, GNB1L, IQGAP1, GREB1, ATP5MG, OBSCN, PI4KA, MYO9B, AFF3, PFKFB3, RPS6KA2, TUBAL3, UPF3A, PPAN-P2RY11, CDH22, PFKP, SFI1, SLC25A21, TANGO2, ANKRD23, MGAT4A, PRKN, AKR1C2, TMPRSS4, FOXR1, P2RX6, ANKRD36, SLC35E4, EBI3, WNT3A, NTSR2, REV1, UACA, NR2F6, FAM178B, MALL, CHAMP1, MITD1, ADORA2A, THAP4, GRK1, FRMD1, EIF4ENIF1, SNRPD3, SLC5A5, CRACDL, CALML5, CNNM1, OCRL, OTOS, CALML3, CCDC124, CCDC166, PML, DHRS4L2, ZNF707, CNNM4, UPK2, EEF2, DTYMK, SERPIND1, MORC4, UBL7, KMT2A, H2BC26, PEBP4, PRKCH, GAL3ST2, MCM3AP, CNGA3, SLC38A6, ROCK2, EDC3, STK25, BOK, CDC16, SV2B, ZNF623, ZBTB7A, CCDC33

Column: 41467_2019_14098_MOESM6_ESM.xlsx-Genes_at_DIs-Unnamed_3; 41467_2019_14098_MOESM11_ESM.xlsx-Supp_Figure_1E-TAMR_vs_MCF7
Caption: and compared their expression between MCF7 cells and TAMR and FASR cells (Supplementary Data **3**)  Supplementary Data 3
Genes (117): CCDC33, CCDC124, ZNF623, TMPRSS4, PPAN-P2RY11, SNX9, AKR1C3, IL12RB1, ADARB2, AKR1C1, RTF2, PML, AURKA, RNASET2, SHFL, EEF2, FOXR1, MAP2K2, TMEM255B, PFKP, CXCR5, KCNN1, IQGAP1, TSPAN14, MYO9B, UACA, CHAT, FRMD1, RASA3, DDX6, CDC16, ZNF707, CHAMP1, PEAK1, SIRT6, SMOC2, ATP5MG, MAT1A, STRA6, NPTN, CEP164, ZBTB7A, BCL9L, CLK3, TULP4, TLE3, CASS4, MIMS2, ANKRD24, FAM209B, TAF3, SFMBT2, PIAS4, BMP7, KLF6, CEP43, CALML5, WDR37, AKR1C2, CCR6, DSCAML1, PFKFB3, CPAMD8, PDE10A, CDH22, GAS6, EDC3, TTC36, ASB13, EBI3, DNMT1, PEBP4, OCEL1, SOD2, CNNM1, SERAC1, UBL7, ZC3H3, PDE4A, GRK1, AFDN, PRKN, UPK2, USP2, IL15RA, EIF3G, PPP3CC, ZHX3, DIP2C, MAPK15, MRPL4, LARP4B, ANGPTL6, CCDC166, PITRM1, UBE4A, TMEM25, RPS6KA2, GTF2H5, CALML3, SLC5A5, ARRDC2, THSD4, SYNJ2, S1PR2, PPAN, UPF3A, KMT2A, NR2F6, TUBAL3, RHPN1, P2RY11, SV2B, FAM209A, TOP1MT, IFT46, SCAPER

Column: 41467_2019_14098_MOESM6_ESM.xlsx-Genes_at_DIs-Unnamed_6; 41467_2019_14098_MOESM11_ESM.xlsx-Figure_1D-FASR_vs_MCF7
Caption: and compared their expression between MCF7 cells and TAMR and FASR cells (Supplementary Data **3**)  Supplementary Data 3
Genes (780): LCP1, GATA4, PPIP5K1, OASL, KCNK9, IQCK, CCDC33, GPR20, GOLGA3, POLN, ZNF10, KCNN3, MTMR4, SPAG17, TENM4, LRRC24, KMT5A, GPRC5B, ADAM8, EIF2B1, NEK5, PSPC1, TSNARE1, RNF43, PRKN, CYC1, HEATR4, SIVA1, STX6, MSRA, MIS12, ULK1, GSTM2, H3-3B, ATP6V0A2, CEMIP, UBFD1, ATP8A2, HTT, PIK3R2, RFC5, ATP6V0D1, SHFL, PGM2L1, PMVK, AKAP8, EPPK1, MR1, HOOK2, TYK2, FNDC3A, POLR3E, MCF2L, SCAPER, MED13L, CYP11A1, CPAMD8, TRAPPC9, TNFRSF19, ZNF664, HGH1, ARHGAP39, MMP17, SLC49A3, BRAP, C8orf82, LYAR, RASAL2, SMIM5, TOMM34, WSB2, RBM14, IQGAP1, FAM174B, GOLGA6A, RBM19, CDK2AP1, SPTLC1, OPLAH, RAB8A, LPO, BIRC5, UBL7, FGFRL1, PSCA, CUX2, SSBP4, SKA3, UPF1, NICOL1, CDKL5, PTPRN2, CPAP, KCNK15, DICER1, GSG1L, IL17D, ENGASE, SUGT1, GALNS, RAVER1, COPA, DGKH, MPHOSPH9, GPR139, KNOP1, UNK, SV2B, ATXN2, C19orf44, AKR1C2, SPON2, CPSF1, ABCC6, ANKRD10, SLC44A2, RFXANK, OSER1, EP400, GAB2, CARD14, PINX1, NOS1AP, POP5, HCAR2, GLT1D1, ADGRB1, PUS1, F7, ALOX15, CYP4F22, MLNR, SPPL3, STX2, SLC5A5, CUL4A, CERS1, WFDC3, SNX21, PITPNM2, ZNF268, MYL5, RFLNA, CTBP1, UMOD, MAF1, IDUA, GUCY2D, ATF6, POLR2M, SLC8B1, CIB2, TTPAL, ABLIM2, ZNF84, DNAH10, SORCS2, GSTM3, ISYNA1, SCRIB, DNAH3, MYZAP, MAST3, AOPEP, RBM14-RBM4, LLGL2, SLC16A4, DNAI2, ZNF517, ELL, GAK, AAMDC, PTP4A3, IL27RA, AACS, GRTP1, DHX40, PDE4C, ZNF516, ZNF707, PABPC1L, TRMT44, PPP2R2C, SGSH, MARK2, ZNF696, GSTM1, EIF3G, EYA2, FAM124A, GSTM5, CDC42BPB, EEF2, PEBP1, UBL3, IER2, DAGLA, FLT1, GLTPD2, FCHSD2, PARP10, EPS15L1, MICU2, GSTM4, NR2C2AP, ATP5ME, WASF3, SLC7A1, YWHAB, C8orf33, GRB2, PIK3R5, FOXR1, ZNF16, RCOR2, PGS1, MAP1A, CDADC1, NRBP2, CYTH1, AGO2, FXYD6, ADGRL1, MLXIP, LRRC43, RIMBP2, NLRP1, MRTFB, SLC26A1, JAKMIP3, SLC2A9, DDX51, MROH1, CDR2, CEP72, RB1, AKR1C3, DCUN1D3, CKAP2, PIAS4, IFI30, TMPRSS4, SEC14L1, SLC30A4-AS1, CLK3, DOCK9, ANKRD24, RILPL2, CBL, PARN, ZNF334, SCARB1, INF2, FGF19, CFAP161, TIGD5, DGKQ, SKIC8, CLBA1, THSD4, LARGE1, SEMA7A, GDF1, FAM120B, COG7, FBXL6, SUDS3, WFS1, SHROOM2, SACS, PHKA2, KATNAL1, DZIP1, RPH3A, NATD1, IFT46, IRX4, TP53BP1, ISLR2, ASPNAT, FDFT1, ZNF605, FGFR3, SBNO1, KCNN1, EBI3, TRIM13, TRIM47, LRIG1, SH2D7, KATNIP, SBK1, GCOM1, MAPK15, IFT88, GATM, ACSM5, BOP1, AGPAT5, SCNN1G, SLC52A2, ATP5MG, UBE2G1, SOX7, RAD51B, MGAT5B, UPK2, VAV3, ERGIC1, WDFY2, MAFA, RNLS, ADA, GATC, PARG, FOXH1, PPP1R14C, STX10, HMGB1, KHDRBS3, FBRSL1, LDLR, SLC45A4, CCDC124, ADPRHL1, FBXO25, ACAD10, ZNF251, ZFP41, AKAP8L, TOP1MT, HRK, HNF4A, SLC33A2, AMPD2, CTCF, CCDC166, UBE4A, KCNC4, CAPN3, CAPN1, MAST1, NAPRT, RNF112, COL4A1, VPS53, ZMYND8, DHRS12, ARRDC2, ARID3B, AHNAK2, JAML, PTPRT, ASAH2, RNF212, STRA6, RNF17, MAP2K3, DLGAP2, ARHGEF10, PPP4R4, PROK1, MKS1, NACC1, SPATA13, IL21R, TEKT3, PLEC, MAGI1, RILPL1, ATP6V0E1, POLR1D, MSI1, PIGT, ACOT8, SPDYC, TUBGCP2, PXMP2, PUF60, KBTBD11, COMMD5, NFIX, THSD1, RBM4, CCDC122, P2RY11, RBPJ, IL4R, RPTOR, CATSPERQ, ARC, SFSWAP, BRI3BP, SLC25A45, WDR1, RPL8, MATN4, SH3TC1, GPX1, TMEM255B, GTF3A, SPRING1, XPR1, TONSL, HCAR3, AP1M1, MACROD1, CNTROB, TBC1D2B, PSMD9, PRSS51, GLI4, HTRA3, NOMO3, PML, TEX29, GTF3C1, RNF213, CEP295NL, RFX1, COX8A, RIMS4, TBC1D16, INTS4, RFXAP, ERI2, CPLX1, AHCYL1, CRYM, ZNF106, ALOX5AP, SULF2, GAS6, LNX2, ZC3H3, DBNDD2, TMEM25, FKBP8, RNF10, SACK1H, CCN4, NCOR2, PDE6B, ALG11, ELF1, SLC26A11, ANAPC5, TBX5, RHOF, RECQL4, DYNLL1, LGALS3BP, STK4, C12orf76, SNRNP35, SLC35H1, SIRT6, FBXW8, MROH6, LY6E, SRSF9, C4orf50, SGK2, MFSD11, KIAA1614, VSIG10, SLC6A17, CHFR, LATS2, ZZEF1, MYH11, FAM53A, MTRFR, ADGRD1, MYO15B, TMEM132B, THEM6, OCEL1, PTPRJ, MTUS2, LAMB2, DIABLO, GLRX5, STRIP1, WWC3, KCNRG, EEF1D, SPIDR, ZDHHC11B, GPAA1, BCL9L, CLIP1, KNTC1, BCL7A, ADRA2C, SDR42E2, THAP12, DERL2, ERICH1, USP36, BRD4, IER5, SGF29, CDH22, KCNJ12, IL12RB1, NPTN, MPZL2, WBP4, GPT, AFMID, KXD1, ZNF774, TIMP2, SERPINA1, ABCC1, ZNF891, ZNF250, LPAR6, TMED2, UBC, CLN8, IFT81, ZFAT, JPH2, GALK1, RBM47, TBL1X, BLK, P2RX2, IL16, PDE4A, MYEOV, SGMS1, RBM15, PDE2A, TMEM175, CCDC88B, AFAP1, TRAF3, DSCAML1, SMOC2, USE1, ALDH2, JRK, EARS2, SULT1A2, MIDEAS, XKR6, CCS, CDC37, MAP2K2, CFAP251, USPL1, HSP90AA1, SCNN1B, MYRF, TMEM120B, EFS, ARHGAP17, TTC36, VPS33A, AFG2B, NCAN, TK1, RHBDF2, VPS35L, CDC16, STARD9, VMO1, SCRT1, CCDC169-SOHLH2, RP1L1, NTN1, MAEA, PPP1R16A, SLC22A17, GJA3, GALNT9, ICAM3, KPNA3, SHARPIN, ELMO2, DGAT1, CEP164, ZMYM2, DNAJA4, CYGB, AKT1, TNRC6C, COXFA4L3, UBR1, TLCD3A, MCPH1, LARP6, UPF3A, CXCR5, NARS2, SLC13A3, KIFC2, RASA3, WDR97, FAM167A, XYLT1, C1QTNF9, CDCA4, IARS1, RSRC2, UBE3C, MTMR9, SLC29A2, CCDC40, ABHD2, ADCK5, CABP1, DDX6, KL, RAI1, MEF2B, F10, RNFT2, AKR1C1, PI3, ZFTRAF1, SLC35G5, GGA2, P2RX7, PELI3, KDM2B, ZBTB42, TMEM235, PTCH1, MIMS2, DNAH17, GRK1, B3GLCT, EDC3, PCGF3, CRTC1, NR2F6, VPS36, SPART, NPIPB8, DNMT1, ERLN, CILP2, RHPN1, ADSS1, MTMR6, ZNF623, UVRAG, ZCCHC8, LACC1, GRINA, JAKMIP1, DCUN1D2, SLC39A4, ABR, KLHDC8B, ATP7B, ANKRD13A, KSR2, STK32B, SYT7, TUBGCP3, ENDOV, ST3GAL1, ARHGEF7, CAMKK2, PYCR3, PPAN, DENND3, DHX37, GRK2, MED9, UTP14C, UBAC2, MRPL57, DDX55, TMEM94, GATAD2A, BEST2, PHETA1, MRPL11, CCDC92, COQ5, HSF1, WBP2, SDC4, IQANK1, RNF34, ZNF140, TPPP, KDM8, GFUS, PPAN-P2RY11, USP2, GTF2H3, NUP58, AURKA, TFAP2C, NXN, MYO9B, ACER3, RIPOR3, SH2B3, TLE3, BORCS8, ATP11A, PALM3, POLE, MAPKAPK5, CRMP1, UNC13D, ANGPTL6, ZNF26, TMPRSS13, IL10RA, SNX29, UACA, SIN3B, NSMCE1, HSH2D, KMT2A, CALR3, XPO4, CHAMP1, MTIF3, COPE, NUPR1, SULT1A1, CCDC71, C1QTNF1, HECTD4, NOS1, ZNF34, XPO6, CCDC169, ST6GALNAC2, NOC4L, PKIG, GSDMD, VWA3A, PSAPL1, TOX2, LRRC10B, CLMN, TAOK3, ZDHHC20, ZNF7, CCN5, SLURP1, SHISA9, SLC25A26, RTN3, PLK1, ACOX3, CPPED1, NDE1, PTK2, LETM1, MIPEP, ISLR, SPC24, PCCA, CANT1, SCX, SEMA4B, RECQL5, EEF1AKMT1, TFDP1, BMP7, SERINC3, SLC9D1, KDM2A, PSMB6, FBXO21, NDUFA10, EXOSC4, BORCS8-MEF2B

Column: 41467_2019_14098_MOESM6_ESM.xlsx-Genes_at_DIs-Unnamed_9; 41467_2019_14098_MOESM11_ESM.xlsx-Figure_1E-FASR_vs_MCF7
Caption: and compared their expression between MCF7 cells and TAMR and FASR cells (Supplementary Data **3**)  Supplementary Data 3
Genes (657): HYDIN, AMIGO3, BHLHA15, VEZT, DIDO1, SHANK1, LIMA1, ZNF740, TSC22D4, EID2, CYP2B6, CNNM1, GIPR, SKI, SLIT1, CLDN4, SRRT, KRT6B, PNKP, PDCD2L, TBX1, ZNF841, RBAK-RBAKDN, THAP7, CA11, RSPH14, ASB4, SEMA3D, H2BC12L, GET4, MTA3, CIC, BTRC, CSTB, NAT16, EMC10, ACTN4, CUX1, C21orf58, MRGBP, VPS13B, GATD3, ZFAND2A, GMPPB, JAZF1, SORBS3, DRICH1, KRT86, TNFRSF14, PDXK, POP4, SP7, AIFM3, PCNT, AGPAT3, SDHAF1, EID2B, POU2F2, NEURL1, COL18A1, TBCB, KCNC3, LRRN2, ITGB1BP1, KIAA1671, CHLSN, CEACAM3, PLCH2, THAP8, HMGN5, BRD10, ZSWIM9, KRT2, SPHK2, TRIM4, DIP2A, TAF4, RHBDD2, TRRAP, STX16, ZC3H4, PFDN5, CAPNS1, DUSP1, GTF2E1, OGFR, ZNF350, VWA3B, ZKSCAN1, TBC1D17, BUD31, USP4, CDC45, PVRIG, AP2A1, UBE2G2, ERGIC1, ZNF233, SLX9, CFAP74, CLDN15, SIGLEC11, BRI3, SGSM1, TANGO2, UFSP1, HNRNPUL1, PTOV1, OPA3, TMPRSS2, SIGLEC7, NFKBID, ZNF155, MORN1, PHACTR3, CPSF3, ADARB1, IGFBP6, ATF7, GP1BB, PSG3, KIDINS220, NIPSNAP1, ZNF789, ERCC2, LIG1, PRMT2, FTCD, EIF4B, CRKL, BICRA, KRT81, LIPE, HAL, SS18L1, ANKRD36, TRIM56, RRP1, LPO, GPR84, NR1H2, EPO, PHLDA3, FBXO24, AP1S1, COL9A3, ZSCAN22, TNS2, GSK3A, PWP2, PRR19, TRIM28, PDAP1, DAG1, ATP5MC2, ZNF235, ZNF529, PKP1, ZNF461, AKAP9, LINS1, SLC2A11, CBS, CABP7, KRT8, LOC102724197, EMP3, C1QL4, SMURF1, LZTR1, SNRPA, PLXNC1, KLK15, LYPD5, MUC12, OSM, DYRK1B, EPB41L5, HIRA, ATP2B4, CEACAM1, ZNF382, ITPKC, BACE2, SMUG1, WDR62, ZNF574, ERVH48-1, KRT75, LIF, IFT22, ZNF3, CLASP1, BOD1, LRRD1, GJC3, ERMP1, SAE1, PSENEN, SYT3, FPR3, CCDC71, TXNRD2, PAFAH1B3, PPP3CC, ZSCAN21, DBP, VGF, SNRPD2, PLEKHA4, SNAI1, DMKN, CARD11, HPSE2, CEP104, TSPEAR, POR, POP7, KRT71, C3orf62, ASNS, CPSF4, KCNIP2, ODAD1, PLEKHG2, ITGB2, HIP1, PPP1R9A, PYROXD2, BRSK1, FSTL4, PEX1, ACTB, GAL3ST4, MIA, QPCTL, ZMAT5, SYNE4, SAP25, TRAPPC10, NCALD, METTL27, POLL, CLDND2, RASIP1, POM121C, CYP51A1, LARP4, ARFGEF2, PEX10, TSGA10, PI4KA, MITD1, RRP1B, SNAP29, KLHDC8B, REV1, SNRPD3, BCAS3, UPB1, GRHL2, RNF123, TRAPPC14, SUN1, RARG, FBXO27, DPCD, PRDM15, CHMP2A, ZSCAN5B, DYNC1I1, ZNF224, NCCRP1, SCAF1, LTA4H, CCDC61, SMIM47, ZNF526, CDH4, SPACDR, SOAT2, PDZD4, MOSPD3, MAMSTR, KRT85, MGLL, ETFB, KRT6A, ZNF566, RAB4B, CRPPA, CYP2S1, SPDYE3, PKNOX1, IGFL4, CSE1L, U2AF1L4, ID2, PPP1R37, TRAPPC11, ZNF223, ACTMAP, ZNF432, HSPB6, LIN37, PFKFB2, CYP3A43, KRT72, PTCD1, PPP5C, ATP5MF-PTCD1, ARPC1A, SLC13A3, GREB1, ZNF565, ZNF114, SBK3, KLK8, SERPIND1, ATP4A, ASAP2, PSMC4, ACTL6B, ALKBH6, MAP3K12, MYG1, CALCR, TRPM4, NR2C1, CNPY4, CABIN1, CALCOCO1, GRK3, COL6A2, PLA2G6, ITGB7, TARBP2, ELK3, PITPNB, COX19, YBEY, TCFL5, SPIB, POLR2F, LRFN3, TMEM145, MAP4K1, TROAP, PCBP2, STYXL1, BAIAP2L2, AP4M1, CYP3A5, SDK1, TRIP6, UPK1A, FOXA3, TBX4, GUCD1, ZNF185, NTSR2, MCM3AP, RNF144A, COPS6, LRCH4, MYH14, PRR13, LRRC3, RRAS, NOL10, MIF, IGF2BP3, SERPINE1, NF2, SUMO3, NKPD1, MKS1, KCTD15, AAAS, FAAP20, SIGLEC14, PDE9A, HAUS5, LRRC4B, ERF, PPP1R35, MOGAT3, C5AR1, PPP2R1A, WDR4, ZNF420, KRT7, AP2S1, LFNG, RER1, SYMPK, COL6A1, GABRD, FUT2, OSBP2, SLC61A1, LPIN1, KLK6, ABCG1, PCBP3, KRT78, UBE2M, ZNF613, PANK4, ZAN, RHPN2, U2AF1, FAM133B, EIF3K, ZNF260, RBAK, ARPC1B, LCOR, DDX27, MCM7, GNAZ, INTS1, NTN4, SLC6A16, TMEM18, ZNF787, PCOLCE, GNB1L, ZNF614, HIC2, MRPL30, GMFG, COX6B1, SCN8A, SLC25A13, FCGBP, ZNF225, TRAPPC6A, PROSER3, GNB2, ANKRD28, AGFG2, CHIT1, KRT18, CYP3A4, ELAPOR2, GRIK5, NDUFA12, TAF6, PAK4, GPR4, MEPCE, PON3, CHST12, LMTK2, HSF2BP, ARMH3, CRADD, CSRNP1, PRKCZ, AP1B1, LGALS4, BCL2L13, ADAP1, BCR, MARK4, DEDD2, MBLAC1, CDK14, ZNF329, UBR5, ZNFX1, KRT1, FAM3B, PRKD2, KLK5, C19orf81, SLC12A9, YWHAQ, PON2, MUC17, KRIT1, MST1, TMEM143, FIS1, MTG2, CLIP3, ANKS1B, ZNHIT1, PTPRH, GNA12, HRC, KRT83, PON1, CLDN3, DMPK, DGCR2, PILRA, RHOA, SELENOW, CAPN12, SPECC1L, RPS16, STK3, TYW1B, AMZ1, TMEM147, ZNF227, GPX1, BAIAP2L1, TMEM86B, PEPD, HPS1, TAF5, KRT5, BAALC, ZNF230, EML4, P2RX6, RELB, NDUFV3, ZSCAN25, SIGLEC5, GPI, DMWD, ROCK2, AZGP1, RNF216, FZD1, POFUT2, TECPR1, KLHDC4, ADAM22, DCAF5, KRT73, MX2, VSIG10L, STAG3, IGFLR1, ZFP36, EPN1, LSM14A, PPP1R13L, CHST8, KRT3, GPC2, CCDC9, CEACAM21, CDK6, SOCS5, NUP62, CARD8, PLOD3, SLC19A1, AKT1S1, ZKSCAN5, IL4I1, PREX1, IAH1, RAB36, GARRE1, C4BPA, LSS, TMCC3, FBXO46, KCNB1, CEACAM6, EML2, SBSN, AXL, CYP3A7, PILRB, VRK3, NPHS1, TRPM2, PPFIA3, DSCAM, ESPL1, SLC1A5, PLA2G4C, CDK17, LAMTOR4, FOXK1, CETN2, ARHGAP33, APEH, SPATS2, BLOC1S3, TTC28, ZNF616, SPDYE5, BID, PPP1R15A, ZNF568, MUC3A, RPL18, SPATC1L, GGT1, SUPT5H, ATP6V0E1, COL26A1, TFR2, TMEM120A, SIX5, ECH1, PTTG1IP, SORBS1, ZCWPW1, ZNF655, C22orf39, PPP6R1, EPHB4, POLD1, RIPK4, ZNF615, ZNF284, ZBED8L, STRN4, C2orf15, FBXW4, DCAF1, NSDHL, ZNF385A, ANKIB1, KRT74, RPL26L1, SLC37A1, ZNF641, SPRYD3, CECR2, GGT5, NYAP1, ADAM17, UBA2, NOVA2, AFF3, ZNF175, RIMS2, KPNA7, RYR1, CEACAM5, GIGYF1, CERS3, ACHE, KRT79, SLC16A8, ADORA2A, ZNF394, MX1, GEMIN7, ATP5MF, GOLGA7, LGALS7B, CSAD, BBC3, R3HCC1L, FBL
